Paper: PMC8201848
Gene lists read by software from the paper's tables and supplementary files (Rummagene). Names were converted to human gene symbols, whatever the organism studied; row order is not kept.

Column: 12935_2021_2015_MOESM1_ESM.xlsx-S_Table_2-Unnamed_7
Caption: TNBCs relative to luminal tumors revealed eleven significant DECs, regarding to the microarray dataset GSE**1**  Additional file 1: Table S1. Analysis of DECs in TNBT versus Luminal Tumors based on microarray dataset GSE101124. Table S2. Characteristic of differentially-expressed circRNAs (DECs) in triple negative breast tumor (TNBT) compared with non-TNBT samples. Table S3. MANOVA test for comparing the two groups of high and low levels of circ_0044234 expression in terms of the tumor grade, lymph nodes metastasis (LNM), Ki67 expression status, and tumor subtype (TNBC and nonTNBC)
Genes (9): C19orf18, LGMN, TADA2A, NOL10, ST6GALNAC3, FAM120B, STXBP5, CDC27, MEF2B
